Source: Rummagene, which extracts columns of genes from supplementary tables. Genes are given as human symbols even where the study used another organism, and not in the table's order.

Genes (11): SEPTIN9, SFRP2, VIM, ITGA4, SFRP1, CDH1, TFPI2, SPART, EFHD1, NDRG4, BMP3
Column: etat-05-1002203.nxml-Table_1-Biomarker_gene_s

Paper: PMC10918240
